Paper: PMC11642686
Gene lists read by software from the paper's tables and supplementary files (Rummagene). Names were converted to human gene symbols, whatever the organism studied; row order is not kept.

Column: jcm-13-07105.nxml-Table_5-Groups
Genes (4): SLC6A3, SLC18A2, DCDC2, OCA2

Column: jcm-13-07105.nxml-Table_6-Groups
Genes (4): SLC6A3, SLC18A2, ERMAP, OCA2
